Paper: PMC12837177
Gene lists read by software from the paper's tables and supplementary files (Rummagene). Names were converted to human gene symbols, whatever the organism studied; row order is not kept.

Column: 40360_2025_1072_MOESM1_ESM.xlsx-Sheet1-Supplementary_Table_1
Genes (940): TXNIP, TPMT, CDK4, PREPL, MAPK3, SF3A2, SLC3A2, CCN1, ASPH, SREK1, KCNN4, SMG9, GPER1, RTN4IP1, EPHB2, HSP90B1, CRYZL1, LEP, CELA1, TAF15, CELF5, RPLP1, GSTP1, GSK3A, HDAC8, ADAM10, FBXO7, S1PR5, RPS27A, NTSR2, ADH5, H2BC5, GGT5, PFDN5, TMT1A, MSLN, DNAJC3, CDC16, ZNF449, ETNK2, WNK4, RPL35A, TRIP12, H2AC6, FUS, TMEM268, AKT1, SLC35B4, ALYREF, ICA1, DTX3L, ANGEL2, RWDD3, MORF4L2, RNF149, KIF21A, PPM1B, SART1, RPS25, NDUFS5, PRSS23, MITD1, MAPK9, RGS2, FGFBP1, IVL, SLC1A2, DHX36, AMH, TTR, HRH3, RPL37A, SMDT1, RPL35, ATP5MC3, ABCE1, UFD1, U2AF1, TCOF1, FSHB, RET, CCNA2, URI1, KCNC1, TLR4, CTSO, DCBLD2, ANAPC5, MMP2, CDK1, PNP, MAFG, MCCC2, LAMTOR5, SRSF3, SUSD3, AKR1C1, FAM161A, GLS, MYBBP1A, ARL4A, ECHDC1, RRS1, EIF3E, MKI67, CCNB1, NDUFAF4, ASF1A, HTR2C, SPRY1, KLF5, PPP1R13L, EGR1, TFDP1, GRIN1, CETN3, MDH2, CTBP2, NPC1, MAP2K2, PCDHGC3, RPS20, MT1X, CYP4B1, KCNIP2, ENY2, IL17RB, IPO8, EIF3H, GREB1, ALPK1, SHCBP1, IST1, VEGFC, SMC1A, PPARA, FGFR1OP2, RAI14, CAPN1, SGMS2, EFNA4, PTX3, SPAG9, TDP1, CD70, HSD17B10, GART, MYBL1, SMTN, ZNF367, NIBAN2, IGIP, FAABTP, HDAC5, OTUD3, F2R, XPO6, TM4SF1, UHRF1, COA5, SQLE, CDK2, DOHH, HOXC4, TCAF1, BAIAP2L1, POLG2, RBBP9, SF3B5, RPS3, RPS12, TLNRD1, SLC1A1, TMBIM6, SMCR8, PPP1R15B, FEM1C, ZMYM2, CCBE1, VSIG10, SMC6, MIA3, HSPA13, RTN1, ATOX1, SRSF6, PPP1R15A, PPIF, ELK3, RPS18, RASSF3, TIMM8B, KDM1B, DHX9, SMURF2, LIF, GABRA1, FRMD6, CDKN2B, SYT8, EMP1, KAT7, DPP8, RGMB, LRP8, STMN1, RXFP1, RPS29, INTS8, CYP19A1, RIPOR2, MAPK1, WDFY2, PDIA4, CHORDC1, PLXNA2, HMGCS1, CYSLTR2, HMOX1, ATRX, KLHL11, ESR1, ATP5MK, SCNN1G, TUT7, WASHC4, STOML2, RAB11A, HNRNPH3, PRRX1, PPARG, GPC1, XIAP, SSBP1, RPS21, CACUL1, B2M, CCND1, RPL23, SMAD3, CFLAR, TMEM248, FN1, TRMT10C, ALDH1A1, HPS4, ELP2, INS-IGF2, EIF5, PAFAH1B1, ORC4, DDIT4, GRK5, PLEKHA5, RHOB, ATG12, ATF3, HNRNPC, TNNI2, COL3A1, MYO1B, FAR1, TSLIG3B, CALM2, TMEM50A, SNCG, UBQLN1, LARP6, NCKAP1, ATP5F1E, VAT1, MELK, NPM1, SMCHD1, ENTPD4, TERT, SRRM1, EPHB3, FUT7, DOCK3, SRPRA, SUPT16H, NACC1, TLR9, KLHL28, TTPA, GUSB, SLC2A1, FBXO17, CLPTM1L, PBK, GSPT1, PCNA, SF1, CXCL3, CBR3, MYCBP, LEF1, BCL2L1, ALPL, PRMT6, SUB1, PLAC8, NDUFB2, TOP2A, COX6C, PPP1R3C, HLA-E, CAT, IER5, OTUD1, PGR, MAP3K7, NLK, TTC17, RBM6, DUSP23, HSPA1B, CISD1, CDKN1A, CXCL1, DHFR, CSF3, ITGB3, MSMO1, AVEN, ZC3H15, RPS26, SDHAF1, TUBE1, KIAA1549L, MBOAT2, ALDH1A2, CXCL12, MPRIP, LMNB2, MPHOSPH6, S100A9, PSMD12, RPL36, YWHAB, SCG2, CALM1, GPBAR1, ZNF571, LIN7C, AARS1, SGO2, MAP3K9, RUNX2, SRSF8, GARRE1, OR5D18, MAT2A, ELOVL2, USP9X, SRSF10, HMGB1, NAPG, PDHA1, CA12, PDE7A, HAS2, SOX15, CLTC, BGLAP, FERRY3, COL10A1, BAX, NIPSNAP3A, CCNYL1, MON2, NDUFS7, HSPA5, HSPA9, QRFPR, PHPT1, CACNA1H, ANXA4, KRT8, SPHK1, SPP1, RPL6, AP1S3, POU5F1, RPL27A, JADE2, FYN, PRPSAP1, HNRNPD, TFAP2A, INCENP, HP1BP3, E2F5, DAO, PPP2R5C, CCN2, GNG11, SOD2, MAP7D1, ATR, XPOT, AKR1C3, KRT82, CHUK, COX8A, NANOG, DDX54, MIF, KIF1C, RPL41, PLP2, CCNE1, NFE2L2, VPS41, SKA1, CHURC1, CA5A, ATP5MG, NUP58, RPRD1B, NT5DC2, CA14, NDUFA1, RTL8B, RTCB, RPS15, COX6B1, TSC22D3, KAT2B, FSHR, KDM3A, SAA2, IARS1, ZNF397, AMOTL2, TBC1D15, BAG2, RBM8A, DNAJA1, RPS15A, CSNK2B, ADORA3, TFAP2B, MYF5, GBF1, FRA10AC1, HSD17B3, ELOVL6, LRRC45, ERCC2, GINS1, PITPNA, RPSA2, IFITM3, DMAC1, MT-CYB, SNORC, IDH1, ISCU, UPP1, RPL21, PFDN2, TRAM1L1, PDGFRB, FTL, TMEM183A, PTGS1, H2AC11, TRIM24, RDH11, ZNF300, HERPUD1, NRAS, CEP57, TCERG1, SCNN1B, PHRF1, AARS2, GDF15, ERN1, CEBPA, H2AZ2, DKC1, DNAJB9, TBC1D31, SUSD5, ACTRT3, AVPR1B, S100A2, CACNA1B, ASS1, REEP5, VILL, BRD4, PDK3, ZBTB1, FLRT3, NDUFB11, RORB, MCMBP, CA5B, TNFRSF21, AOC3, IFT70B, LURAP1L, PGM2L1, SCN8A, SEPTIN9, COMMD3, PSMB1, CTSD, HSD17B1, SRI, NDUFB10, CSPP1, SEC22C, FAR2, RPS11, MT-ATP8, MB, CSNK1G2, U2SURP, KLK7, SPDL1, HOXC6, TIMP1, SARAF, ESR2, SCAF4, CBX7, MAP3K10, RPL9, PTPN11, INPP4B, FLG, COX14, CALB2, S100A4, BAG3, ERICH2, EPCAM, ZUP1, ALDOC, BCL2L2, CYP3A4, NFKB1, XPO1, CHAC2, OGA, SPRTN, CREBRF, CA4, NDUFS6, NEK2, NDC80, BOD1L1, UGT2B15, TRMU, SAA1, PRLR, DUSP3, SRSF11, TMED2, CASP3, RIOK2, TOMM34, NTRK3, CXCL8, GOLT1B, CHRNA1, AP1S2, FAM3C, MCUB, UFM1, RPS16, TNFRSF14, ZNF226, BLM, RAB33B, RBM22, NUDT5, SOX2, BHLHE40, CHRM3, COX7C, DGKE, CLINT1, MAOA, TIAL1, RPLP2, PPA2, RBM14, TIMP3, ANGPTL4, RGPD6, COL1A1, MT-ND2, NUFIP2, RAB3IP, APEX1, PRKCE, VPS26A, CTTN, AKAP12, CENPF, TRNP1, EMB, PDK4, HSPA4, MT-CO3, FPR1, NCOA2, UQCRB, ERAP2, TOR4A, UBE2K, FCGRT, CYP1A2, NFYB, FEN1, TM4SF18, CD47, DYRK1A, TRPM7, DDX3X, GFPT2, IPO7, S100A8, COPA, SNRPD2, GJA4, KIF13A, FPR2, TUBA1A, TMEM156, ADAT2, PAXBP1, IFRD1, RPL39, IGDCC3, ITGA4, GOLGA3, DPP9, NDUFAF2, OPTN, RPS27, UBA5, IFITM2, CYP17A1, LRRC40, DUS1L, ATOSA, HSD3B2, AXL, NQO2, ALDH5A1, DHX15, APH1B, MARK4, PRKAR1A, MYL12A, RSAD1, VMP1, CA1, KIFC3, SLC20A1, CCNA1, G0S2, BCL2L11, EEF1AKMT2, HMGA2, IFI27L2, TFF1, MCL1, NR1D2, ZHX1, FGR, VAMP2, ATAD2, ITGB5, RPS24, NLRP1, HIF1A, AHNAK, COL6A1, CBX5, COX7B, CA9, SP5, CD24, CHRNB4, MED10, PAQR3, MYPOP, SIAH2, S100A6, RPL38, NNMT, CA3, TFRC, SFPQ, F2RL1, ZC3H11B, UBD, SCN10A, CYP11A1, FAM167A, CYP21A2, KLF16, LAMC2, GNAS, S100A14, PIK3R1, THOC2, ATM, KDM4E, CDH4, MASP1, TAOK3, COX6A1, TBX18, SEC23IP, PRCP, SAE1, ARSK, ARHGAP9, BCL2, MIDN, TAS2R14, UQCR10, RPL11, EFNA1, SHBG, STAR, RPL28, TMEM132A, RPS6KA4, UBE2Z, KIF4A, KIF11, ATP5IF1, PHF10, NAA38, RPL34, TELO2, LAMB3, PTGS2, SERPINE1, DCP2, E2F3, NR3C1, CA2, SP1, SLC17A9, CDC25A, POLI, GAGE12G, KCNF1, SLC30A9, ACBD7, STAT1, TGIF1, LMOD1, ZNF77, NOX1, CLK4, NCS1, SAP30L, RER1, NONO, TIMP2, SERBP1, WDR5, IL24, PSMB2, SOCS7, SOAT1, SBNO2, AP5B1, NSD3, FAM91A1, CHST1, RUSC2, PCBP2, METAP2, SENP7, FAU, ATP5MC1, KMT2D, SBF1, TMPO, PABPC4, CIBAR1, TAOK1, CHST3, NOAZFP, PEPD, HSP90AA1, SLC6A5, BIRC3, RFX5, RARS1, LHCGR, HOXC8, TMSB10, MED25, CDK6, IWS1, SRSF1, CHRM2, LAPTM5, SNAI2, LRRC59, HAS1, RPS23, COL8A1, ALOX12, ANXA1, RPS28, USP48, AKR1C2, SRP14, PRSS12, ESRRG, RPL31, IGFBP3, CA7, PRTFDC1, COL2A1, YPEL2, RAB39B, ACVR1B, ZSWIM6, WWTR1, INSIG2, EPHX4, LZIC, LSM5, IKBIP, CBX4, RIT1, CDX1, HPS6, MYG1, CXCR4, AGPAT5, MSRA, CEBPD, THRAP3, CCDC186, H2AJ, FAM149B1, PAX3, ACSS2, CA6, CDK5, NR1I2, CCDC82, MARCHF5, KHDRBS1, CERKL, LOXL2, NOP10, NBL1, COL1A2, UBASH3B, CEP131, OTOF, RMI1, NMUR2, MT1E, CKAP2L, SNRNP70, RBMX, ESRRB, MT-ND3, MAP2, DTL, FAM20C, THOC1, MSL1, SYNCRIP, RGS12, RPL27, ALKBH8, HNRNPA0, TRIM11, MARCKS, ESD, IL2, GM2A, RECQL4, ARPC2, SETD5, ACSL6, COX5B, SCN3A, RPF2, MRPS21, HSPA1A, MDM4, SKA2, PEX14, WDR19, FOXL2, ALDH3A1, PKMYT1, TRIB3, DEPDC1B, PRTN3, PDGFRA, NCOA7, BRIP1, GLRA1, MEOX1, H4C3, CA13, RBMX2, HMGN3, ASNS, KATNBL1, GPRIN1, SNRPE, OCIAD1, PCDHA3, ZNF207, EEF2, NOL7, RPL37, HGFAC, NXT1, TAF1D, HSPD1, ARHGAP11A, SCAF11, RMDN1, SLC1A3, RPS19, MT-ATP6

Column: 40360_2025_1072_MOESM1_ESM.xlsx-Sheet1-Unnamed_2
Genes (878): GDF5, RAMP2, UCP1, TNFRSF21, RBBP9, LGALS16, GRIK2, CDHR1, SP140, CLPSL1, PCDHAC2, TTLL6, SLC45A3, NTRK3, SSTR3, TMPRSS11D, TFF1, DYRK1A, ATP2B2, SLC9A1, SORCS3, TMEM179, SH3RF3, GPC5, BGLAP, F10, PDE7B, GLI1, CAB39L, GOLGA8T, PHYHIP, MEGF11, RNF152, MYRIP, IRF4, GPR39, PTGS1, EPHA10, CNTNAP3, PABPC1L2A, DKKL1, RLBP1, UAP1L1, CLK4, CYP1A2, NUPR1, ALOX15, ESAM, SLC9A2, MAPT, FOS, OVCH2, PIN1, LMTK1, PAK5, NMUR2, MMP1, RASD2, HSH2D, CRIP2, LOXL4, DZIP1L, NGF, DSC1, HEYL, NLRP1, DLEC1, OVCA2, NOS1, CFAP107, LRG1, ERBB3, CRYM, PRRX1, PLEKHN1, ANKRD30BL, PCDHGC3, CIROZ, CEACAM7, ELANE, EPHA8, ZNF536, PON3, DAO, VAX2, MYL7, SIT1, CA5B, PALM2AKAP2, PPID, TSLP, SLC13A4, MIP, CA2, NBPF15, ALPL, MAB21L4, CDC7, FXYD7, NKAIN1, CDK2, IQANK1, AFAP1, ADGRG3, LAMB3, DYSF, MAX, LDHD, MYCBPAP, PPIA, CCDC120, CIBAR2, OPN1SW, GSTM5, GRM2, NOD1, KCNH1, MMP14, RUFY4, NTSR2, IFI27L2, DOK3, ACTR3C, LAD1, CACNA1F, FCGBP, AGAP2, THSD1, CLEC18C, CD109, ESRRB, SYT9, ESRRG, ADAM33, PXK, GUSB, LMX1B, NR0B1, DYDC2, WNT3A, STEAP3, ARSL, APEX1, PDZRN4, DYRK3, DNMT3L, PWWP2B, KDM1A, PDE1B, ABCA3, GSTM2, LDLR, CES2, CACNG7, RIPOR1, GPR61, ADAMTS4, HHIPL2, PRSS1, CYP4F22, GRAP, NAT16, JAK1, TRIM43B, CYP21A2, CCNA2, MAMDC2, PLAA, GNA14, STS, IL36RN, FGF1, CDH17, CABP1, GJC2, ADGRD2, RARA, LRFN2, LRRC15, KCNF1, DMRTA2, FABP4, CYP19A1, FOXL2NB, ESR1, SHISA7, DOC2A, HTR2B, ARHGAP10, ADCY10, SLCO2A1, NPR3, DCTPP1, AHR, GUCA1A, SERPINE3, UPK1A, KRT80, HSPA12B, SLC6A11, PTGS2, PLA2G4F, PCDHAC1, NOX1, AIF1, CFAP184, ITGA3, CCDC144A, PIK3R1, ADAM10, PDGFB, CSNK2B, CKLF-CMTM1, MYBPC3, PABPC1, GAD2, KDM6A, CACNA1E, CCDC141, HLA-DMB, FRMPD3, ZMYND15, TNS2, LSMEM2, TTR, PGM5, STK17A, HLA-B, TLE7, ARMC12, MAOA, BICDL2, CYSLTR2, OPTC, NCR3, S1PR5, PCDHA12, HSD17B1, GDF6, NLGN3, PPP3CC, WNT2, NLRP10, SCN10A, FGF23, WNT7A, TRPA1, ATP4A, TYR, ERVFRD-1, CPNE9, GCNT4, DCLK2, HDAC7, CRYGD, VWA5B2, CREB3L3, JAM2, GJB2, PCDHGC4, ALDH1A2, NRSN1, PPEF1, IP6K3, LGALS12, DNM3, SLC34A2, SMPD1, NR1I2, EVA1B, SENP6, XPNPEP2, RSPO4, DNTT, SLC17A7, MORN5, P2RY12, LOXL2, AR, PSG8, FOXD3, STRC, EMILIN3, PRRT1, SIGLEC6, NDRG1, RXFP1, OTOF, CYGB, MYH11, PODN, EGLN1, HECW1, BEGAIN, ARID3C, TLR6, GLP1R, HCK, TTBK1, SPAM1, SNCB, ZIC4, ILK, MRC1, SERPINA5, GDAP1L1, PRAM1, DRD1, ANKRD24, ERVV-1, GREB1, SLITRK3, HDAC2, CDK5, PKP1, DCLK3, HSD17B3, SLC30A3, ALOX5AP, PHACTR3, HGFAC, AKR1C2, APC2, NOS2, SYT3, DTX1, SEC14L5, RTL1, PRMT8, PTPRM, CLVS2, PRKCG, NR5A1, HAVCR1, SRC, AVPR1B, PTGER1, SERPINE1, FGR, GARIN5B, PSTPIP1, QRFPR, KCNH6, GPR142, OR52N4, BST1, SH2D3A, PRSS22, CA8, TBC1D2, FOXI2, GRIN1, ESR2, ALDH5A1, TSPEAR, ESRP2, PTGES3L-AARSD1, SLC6A1, WNT7B, BOLA2, STAG3, CCDC194, NALF2, BRAF, PTPRN2, APOL2, UQCRHL, DNM1, ERN1, HOXA10, NFAM1, CGA, MITF, EBI3, MYG1, HS3ST2, CACNA1H, UCN2, KIF17, MAT1A, THBD, BMP8B, CELA1, CYP7B1, TMEM200B, FRMD1, PROCA1, DUSP9, SLC46A3, ORM1, CDKL1, IRX1, TRIM24, KCNK2, CTRB1, STAT1, S100A9, HDAC8, KCNAB3, VEGFA, HKDC1, GLRA1, FXYD1, OPRD1, TGM2, ROBO2, AIFM3, SERTAD4, DPPA3, KNDC1, HRH3, UPK2, NLK, GABRA3, FLT3, CARMIL3, KCNIP4, CRB1, PRELP, PRTN3, TM4SF18, CYP27A1, CA5A, JPH4, TLE6, TGFB1I1, SYN1, PLEC, CDK9, ASPNAT, KRT15, DKK2, CA1, GARNL3, CTSD, EPHB2, CDC25C, STX1B, SGCA, SMIM38, NFKB1, SPTBN5, OTOA, CDKN2A, DGKI, ALS2CL, SLC1A4, MRGPRX1, CCR7, DLEU7, METTL27, CA7, FABP3, STAR, FGFBP1, UPK3BL1, CACNG4, SIM2, FAM163B, GAS2L2, FNDC10, KCNC1, FGF10, CA3, FPR1, FLNC, LEP, NIBAN1, DUSP3, HDAC4, C1QL4, HCLS1, CARD11, CCSER1, SLC9A5, TRPM2, TOP2A, FOXI3, MFSD6L, HSD11B2, ADIRF, CCDC68, CGB3, TGFB3, NOX3, CBX4, XBP1, LRFN1, FAIM2, SLC6A5, BHMT2, LINGO3, PGR, SQLE, CLDN9, JAKMIP1, CACNA1B, PPIB, SCEL, GADD45A, RBBP8NL, MT1X, TTLL11, MUC6, CHD5, FADS1, KCNK9, CHRNA3, KCNJ11, FXYD2, TUBB3, DNAI3, TGFB1, CRYBB1, SYT5, PNMA3, ABCG4, MEIOB, HES3, GLDN, SLC6A4, AKR1C3, ADCY8, CHRNA4, ADGRL4, HPCA, LOX, SHBG, RNF43, CIMAP3, FEZF1, COX6B2, TLR2, MYRFL, MEF2B, HTR2C, VWA1, MAP2K2, CXCL12, GBP4, CLK1, CLEC18A, GRM5, HRC, MPZL3, CNTNAP3C, GPAT3, S100A4, MAOB, PLEK2, L3MBTL4, SPOCK3, DPP8, TREML2, SENP7, PSG6, APBB1IP, CA12, TMEM184A, HPCAL4, LTB4R, GSTP1, MYH2, PCNA, PDGFRB, NKAIN3, CRPPA, MCTP1, NPIPB7, CCDC39, TNFRSF11B, GDNF, CYP2E1, FIBIN, DBF4, NACAD, TACR1, NCCRP1, ACSS1, RSPO1, LTB, WNT9B, LAMA4, PSD4, FRMD6, MELK, RNF112, NCOA2, CSF3R, CXCR4, AKR1C1, NPIPB9, SHANK1, SCN11A, ABHD1, SLC1A1, CGB2, TMPRSS11F, FUT7, MATK, DRD3, ZSCAN4, HDAC9, TSHZ2, ADIPOQ, ADAP1, EGFLAM, SOWAHB, ICAM5, PLCH2, AADACL3, PSG4, PCDHGC5, FAM131C, NEUROG2, SULT1A2, AMBN, CCDC63, KAT2A, SLC5A5, ABCC1, GALR1, SHB, LIPG, KCNQ3, SEC14L4, LRRC3, SBK3, FGD5, SARDH, GNRHR, BFSP1, ZNF488, DUSP10, DYRK1B, PTPN11, TMPRSS3, CCNT1, HTR1D, IQSEC3, RPS6KA3, STAC2, GBA1, GIPC3, MUC2, FRRS1, CHRNA1, FBXO43, NPIPA3, ERVV-2, RASGEF1B, SAMD13, FPR2, FLNB, FAM228A, OLFM2, MB, TLR4, MTSS2, ALDH2, TYMS, H3C14, TERT, CLDN2, DMBX1, GFY, RFPL2, NR4A1, NPIPA5, PRSS3, CA4, CAPN1, CALY, TMEM114, SPTBN4, CA9, CATSPER4, TUBB4A, FGF9, GPBAR1, PSD2, ADGRB1, PPARG, CGB8, SRPX2, SLC24A4, FBXW12, YBX2, DEF6, RORB, TFAP2B, GRIN2A, PDGFRA, FMOD, RHOJ, CCDC171, PODNL1, TNFRSF1B, LAG3, TM4SF1, NCAM2, KASH5, FAM219A, PHYHD1, DPP9, C1QL1, CD177, HSD17B10, SPMIP8, MMP2, MARCHF10, ABCC8, SCN8A, PRR9, KLF5, MYADML2, MMP9, KIFC3, FOXN4, CALHM5, TSGA10IP, PSG1, CGB5, SPTSSB, CEBPA, CNTFR, DRD2, FMO4, CYP3A4, SENP1, CDC42BPG, PABPC1L2B, CCNA1, GPR55, HLA-DRB1, PRSS33, CYP1A1, KCNIP1, HOATZ, AOC3, SHFL, S100A3, CRB2, DRC5, GRK6, A2ML1, HAP1, ELN, BMP3, ARHGAP40, KIF25, PNP, PCDHB7, TMEM40, TPSD1, MID2, SBK2, NNMT, RASGRF1, GRM6, CA13, CA6, MYLK, GCM1, LAMC2, NECAB2, LYPD3, MAL, FCGRT, UBA7, PIANP, MIDEAS, MBOAT7, PSCA, SPTB, CLPSL2, ACR, SMIM5, FGGY, MYO15A, TDP1, METAP2, PAX8, IL17RE, ACP3, EPHX1, RTL5, NPC1L1, GJB3, PSMB2, KCNK17, ZNF860, P2RX3, MIF, CDKN2D, ADAMTSL2, TLCD3B, TRPV6, ACAN, PRRT4, TMEM151B, DSG3, FEZF2, RIMS4, CEND1, ABCD2, SLC39A2, HDAC5, TRIM69, DKK4, FIBCD1, GPR153, ACTL6B, ANGPT4, IDO1, ZP3, F7, SMIM11, C2CD4C, ANKDD1B, IGF2, CDH20, ATP1A3, CPNE7, UBE2N, MMD2, BLM, ERFE, ITGB4, CHRNB4, GABRA1, SMAD3, CA14, ADGRF1, SLC26A5, FUT3, PSMB1, TNN, PIN4, KIAA1614, SYCE2, GBE1, NR3C2, SCN4A, SLC2A1, HTR6, H2AJ, FGF4, P2RX5, FER1L5, TOP1, CLEC18B, PSAPL1, GRIK3, TRADD, PRKCD, OSMR, RTBDN, UGT2B15, P2RY8, TNIP3, LRRC4C, MGST2, CORO6, NDUFA3, ANKRD53, GFRA2, ADRA1B, CALB2, NFE2L2, GCKR, ADAMTSL1, ZNF547, PLIN4, CTBP2, RARB, SCN3A, CETP

Column: 40360_2025_1072_MOESM1_ESM.xlsx-Sheet1-Unnamed_4
Genes (470): DPP9, AMH, SLC9A1, QRFPR, MAPT, TRIM36, CHKA, ZNF598, RIPK2, EPHB2, RARA, PRTN3, ABCC2, DUSP3, CDK2, APOM, DCUN1D1, SLC1A4, CFHR4, ANGPTL3, SMAD3, MCL1, CDK1, ADIPOQ, PPARG, GNMT, F5, STAT1, APAF1, DDIT4, MIA, ATF4, HGFAC, APOC2, C5AR1, F10, ESR2, AKT1, GNGT1, STBD1, CHRM5, PLK1, A1CF, PRMT3, CYP19A1, E2F3, CYP11A1, PAICS, TOP1, CP, CASP1, CA6, ALDOB, SORD, CYP4B1, PPP1R1B, CHRNA5, C8A, ETNK2, CFHR1, FOXL2, BAK1, THRB, WDR55, SAA2, ATM, TOP2A, BID, GRIN1, AGT, PGR, CDKN1A, BCL2L2, NTSR2, RORB, CCNE1, CA1, KRT5, CBX7, CCNA1, ENPEP, SELENOP, AQP11, PITPNA, PRKCG, CASP7, PRKCH, HSD17B3, CSRP2, DHCR24, MASP2, CGNL1, TIGD5, COMTD1, DGAT2, C9, SFXN2, CFHR5, APOA2, ALDH5A1, SLC17A9, SF3A2, KNG1, RPS6KA3, FASN, DIABLO, PIN4, PPP1R21, BIRC5, RIPK1, TNFRSF25, SLC22A31, PARP16, NQO2, SIDT2, SAA1, GUSB, PTPN11, MB, GSTM2, SERPIND1, LOXL2, CEBPZ, ALYREF, TCF7L2, FRZB, ATIC, EDEM1, PIN1, ESR1, FKBP5, MTHFD1L, PRSS1, NPC2, MAOA, EGR1, CES2, BBC3, TRADD, FGR, TNFRSF10A, FGA, CEBPA, LIF, C8G, SBNO2, RGS4, SQLE, BHLHE23, SOD1, NR3C2, FPR1, F7, SERPINE1, CCNA2, PPP1R14C, KDM1A, SLC47A1, MFSD8, PIK3R1, ABAT, PSMB1, AKR1B10, FDPS, SPRY1, MIOX, HNF4A, TP53, PARP10, CASP4, HSPA5, PHOSPHO1, TNF, CXCL12, SLC22A8, KCTD2, CCN1, SCN8A, THRA, SKP2, SENP7, MARK4, ESRRB, BCL2, CYP2E1, AREG, YARS1, GLRA1, BIK, TP53BP1, TNMD, SCN10A, GGPS1, NCS1, ACER1, NOX1, STRA6, CYP1A2, SYT8, BIRC6, F2, CAPN1, CA9, CA13, H2AX, CA14, E2F1, SYNE2, SCNN1B, FLG, LGSN, ATR, SLC7A7, IRAK1, GCN1, AKAP7, TLR4, CASP8, NTRK3, CHRM2, CYSLTR2, RDH5, TNFRSF1A, PTGS2, BCL2L11, PPARA, PMEPA1, AVEN, CCND1, BLM, DDX54, HAO2, NT5C3A, BAX, HOXA10, TNFSF10, TLR1, NR1I3, CDKN1C, LEP, MST1, TFDP2, CDK6, CA5B, BOK, METAP2, CSF3, CASP9, AMBP, SHMT2, MAT1A, RXFP1, SARDH, DUS1L, ELAVL4, CBX4, DMGDH, CA5A, MIF, CCNE2, GNAS, CRY2, TFF1, FCGRT, CHRNA1, CYP1A1, CDK4, TSC22D3, BCL2L1, SERPINA1, C8B, MPRIP, KRT17, RPS6KA4, KAT2A, GATA6, ESRRG, TRIM24, CHRNB4, TCAP, NMUR2, WASF2, TMEM123, TTR, AOC3, SHBG, DPP8, GPER1, TMEM244, ERAP2, PCK2, COL10A1, CTSD, LIAS, TM4SF4, ALDH3A1, UCP1, PLA2G12B, CACNA1H, HSD17B10, CDC25A, CDC20, ALDH7A1, STAR, S100G, MDH2, LNPEP, LMO1, KLF5, BAD, AKR1C1, CFHR2, NMRK2, ANGPTL5, PLA2G2D, ACHE, PLA2G15, MSRB2, APOA4, PRKCD, NFKB1, CFB, HABP2, CLK4, SDR42E2, CA2, CA3, F3, HOGA1, DDIT3, SLC23A3, CYP3A4, FBXO45, TOR4A, DLG3, APEX1, CNR2, FSHB, PDGFRB, CA7, TMEM82, ZNF787, HTR2C, CAT, CETP, TXNIP, PARP15, COL11A2, APOC1, S1PR5, KIFC3, HDC, CA4, TYR, HRH3, CXCR4, NRG1, SPAM1, CXCL1, CASP8AP2, NFE2L2, MMP9, HDAC8, NR3C1, HSPA9, NBL1, GSK3A, CASP2, PTGS1, PDGFRA, PTGER1, SEPTIN9, TDP1, CASP3, NR1I2, DYRK1A, RIDA, CELA1, COL8A2, RARB, FOS, OSBP, ITIH2, SLC13A4, FOXO3, HNRNPA0, KRT15, SLC13A2, TMED5, FABP4, AR, CLPTM1L, GPBAR1, FGB, FAAH, MAPK1, PHLPP2, SLC2A2, PLOD3, SLC1A2, ALDH8A1, SCN3A, PRKCA, PABPC1, MELK, VIL1, HEY1, MYC, SLC6A5, NCOA2, FABP2, CFH, NT5DC1, TGFB2, HP, TCN2, CASP6, PLA2G4B, ABTB2, TELO2, ABCC9, FETUB, CA12, CHRND, SENP1, SLC2A1, CXCL8, ADAM10, XBP1, ABCC1, CRYM, AQP12A, C5, FPR2, GYS2, ETNPPL, TNFRSF10B, MAPK3, PLEKHF2, CTBP2, PLAAT1, LIPF, STS, NIBAN2, GNPDA2, ENAM, ADAMTS10, FGFBP1, SERPINC1, SLC22A12, PLG, SERPING1, FGG, CIDEB, URAD, NLRP1, HAO1, PYGL, PCNA, MATN1, ABCA6, CSNK2B, CCNB1, ERLIN2, ACR, TMEM132A, NACC1, EVX1, RBP4, FADD

Column: 40360_2025_1072_MOESM1_ESM.xlsx-Sheet1-Unnamed_6
Genes (695): CFHR4, RCE1, SERPINC1, RBP4, MGST2, CACNA1F, CRH, KCNF1, GSK3B, RARA, GP9, UNC5B, ZCCHC4, PLA2G15, PCDH12, MDGA2, ZNF385A, SSPN, TSPO, CD44, GRIK2, PRKCB, ACBD4, CPE, NCOA2, C8B, CNR2, CYP3A4, BDNF, UTS2R, HSD17B10, GRIP1, ETNPPL, CYBA, CYP1A2, HGFAC, TMEM82, PYROXD2, SIDT2, BCAP31, GPER1, SQLE, CACNA1C, TSHR, ESR1, ACAN, NR3C1, ADIPOQ, S100B, GPBAR1, ADM, SESN1, ALDH5A1, UBAP2L, HR, MDH2, SPAM1, FAM20B, BGLAP, HNF4A, PARP10, YIF1B, DCST1, FGB, ERAP2, CCNE1, SEZ6L, KCNK15, CACNA1A, SDR42E2, FXYD6, PTPN11, ODC1, SCN8A, CYP2C19, CASP8, ACR, HAS3, DPP6, NR1I2, UBE2A, SLC22A2, GRIA2, SELENOP, CSNK2B, CP, ST3GAL1, CCND3, LPIN1, POMC, ERBB3, TDP1, PARP16, COL8A2, CYP11A1, PARP14, LTA4H, EPHX1, CBX4, COPS2, KCNC1, BCL2L1, APOM, FUS, UBR1, DUSP3, DAAM2, CACNG6, XBP1, CAT, MIF, PDGFRA, PDE6H, SCN3A, CA14, F3, CACNA2D3, SOD1, MAPT, DHCR24, PDE11A, GABRB1, F2, PDGFRB, PROK1, PTGS2, NOTCH2, TTC39C, SPTBN2, FPR2, SENP7, STX1B, CARTPT, ERLIN2, ATR, LMOD1, TMEM125, SMAD3, FKBP5, ERN1, DUSP13A, STBD1, CYP1B1, TRIM36, ERBB2, ALDOB, TFPI, DZIP1L, THRB, MAGI2, BHLHE41, TBX19, TFAP2B, SLC2A1, CACNA1D, GATA6, AQP12A, APOC2, CEBPA, E2F1, CYP11B1, CXCR4, ANGPTL5, FYN, NAAA, CHRM4, ELANE, IL12RB2, PPP1R1B, KLK7, PIK3R1, HP, PLA2G2D, TNFSF13, GINS4, DLG4, ESR2, OXT, ATF1, TAOK3, CALB2, S1PR5, MAPK3, APOC1, HAO2, CDK4, STMN2, CDC25A, SLC28A1, NMUR2, KLF5, TCEA3, SH3YL1, GABRA3, ATP5MG, HPSE2, CA3, FABP2, EMP1, CTRB1, SLC22A3, HCAR3, CHKA, TMEM151A, ADORA1, DRD5, BMAL2, XDH, QSOX1, PLG, CFB, CACNA1G, C9, SLC1A3, ALDH7A1, DNMT3A, RPS6, NMRK2, CNTN4, SARDH, LIPF, GRIN1, CCNB2, C8A, SHQ1, CA2, AMBP, SOX15, PGR, PHOSPHO1, GSTP1, GTF2A1L, NPC1, SLC1A2, NR3C2, FAH, UBD, DDIT3, F5, SLC22A12, TSC2, CBLB, PRLR, CYP19A1, CA1, GLRA1, CDK2, BLM, ERBB4, AHDC1, CFH, VLDLR, NFKB1, ANPEP, GUCY2F, INSIG1, FGFR2, SLC31A2, SYP, IGDCC3, PCNA, KISS1, SAT1, GNPDA2, CCND1, P2RY12, TLR4, XAF1, EGF, KDM1A, CHRM5, GAD2, EFNA4, AR, STK17B, CNTN3, CASK, ABHD4, CDKN1A, FASN, CAPN1, RSRP1, CAMK2B, CYP2E1, ARHGAP18, CA9, KLF3, CYP17A1, COL10A1, SMC1A, CACNB3, F10, SLIT1, CRIP1, MAT1A, PHLPP1, ARHGAP9, SGSM3, DLGAP3, AQP11, UNC5C, ABTB2, METAP2, KRT82, RHBDL1, MSMO1, NOTCH4, FSHB, PYGL, RHD, SLC7A7, CES1, CES2, LARP1, HOGA1, LNPEP, AGAP3, RORB, GCK, PLAAT1, ANKLE2, HSD17B8, NFATC4, IL17RB, NF1, NTRK2, PI4KA, PLA2G12B, MMP3, MDH1, NXPH3, ACSL6, NRCAM, MICAL1, ARHGAP36, RRH, CYP2R1, CACNA1H, GLS, NGEF, ZNF750, ACTN1, STS, HSPA5, NRG1, ALPL, RPS6KA3, ENAM, NTRK1, CIDEA, CFHR5, MYC, FGG, GRID2, LLGL2, DPP9, TLE5, HABP2, GRIN2D, MGMT, HES6, CFTR, APOA2, EAF2, TMC5, A1CF, DPP8, SLC17A7, PTGS1, C5AR1, NPC2, AVP, SFXN2, KANSL1L, ABCC2, NR5A1, NLGN1, CHRNB4, GUSB, SHANK3, RXFP1, KCNC2, TASOR2, FPR1, DIABLO, LHB, CHST7, ESRRA, YARS1, TGFB1, ZNF397, GJB7, SLC9A1, ACHE, SPHK1, GABRA1, SHBG, THEM5, SLC29A1, VILL, AMH, PCK2, JAG1, ITIH2, FETUB, CTSD, PRTN3, RGS4, SYNGAP1, SLC22A31, ATM, PSMB8, SYT6, PARP15, TNFRSF10A, HTR2C, CCNA1, GRIN2C, HRH1, PSMB1, RELN, IGF2R, ICMT, DNMT3B, HDAC8, CRY2, TAS1R1, CELSR3, DIO1, PRKCA, CDK6, NFE2L2, CD164L2, DMGDH, DCC, ATIC, ROBO1, ADORA3, AGT, TATDN3, WWC1, TOP2A, IGF1R, UNC5A, RPS6KB1, E2F3, INS, HAAO, PREPL, PRKCD, NTSR2, KITLG, HRH2, TFF1, MALRD1, KNG1, STAT1, IL17C, TPK1, ADAP2, CELF5, CHRM3, ADAM17, RIDA, CHRM1, FABP4, RPUSD1, STEAP3, AARS2, TOP1, CHRNA5, HEXB, CHRDL1, MFSD8, SHMT2, GRIK5, GRIN3A, SLC1A1, NRXN1, CACNA1E, CCK, CACNG2, SLC13A4, SERPING1, MAVS, ELP6, GREB1, AKAP7, PRKN, SIGIRR, FDPS, ABCC1, NMU, QRFPR, PAMR1, GNMT, DISP1, PEX14, SIAH2, LIX1, MIOX, MSRB2, RPIA, ANGPTL3, SLC47A1, MASP1, TLR1, CYP1A1, IL1RAPL1, CA5A, CHRNA1, SERPINE1, CA7, APEX1, SULT1E1, F7, CHRM2, LETM1, BAHCC1, CACNB2, CETP, PRKCQ, HRH3, TNFRSF11B, UGT2B15, MB, GSTM1, CYSLTR2, GYS2, TESPA1, FAM149A, WNK4, NR1I3, AASDH, PTPN6, GABRA4, PCDHGC3, GRIA1, SLC47A2, ERCC2, SHANK2, SLC13A2, PLA2G4B, AOC3, TNFRSF1A, DGAT2, HSD17B3, TRIM24, AKR1C1, ABAT, KEAP1, SLC2A2, GRIK4, TNFRSF21, FGA, KMT2D, CHRND, EPHB2, PPARA, COMTD1, CPB2, CACNA1I, TIMD4, MET, PTGER1, ANKRD9, CACNA2D1, SERPIND1, CACNG8, STXBP1, GGPS1, DCLRE1A, XPA, BSN, CELA1, KRT8, RARB, PCDHA3, XK, PRKCG, GHRL, DAP, ESRRG, CCNA2, INCENP, KAT2A, NUDT17, CACNG5, SLC6A5, DUOX2, MTHFD1L, TTR, GRIN2B, ARID5B, LEF1, SHANK1, DYRK1A, SPP1, PLIN1, FTSJ3, PRKCH, FAAH, CHST1, MAOA, PRSS1, STAR, KLHL2, FOXL2, LACC1, CFAP58, MAPK1, AKR1B10, DDIT4, PPCDC, MIPOL1, MATN1, TCN2, TMEM123, CYB561, DYSF, LTB4R, DCUN1D1, TH, WDR35, C8G, HDC, VEGFA, TXN, CACNA2D2, TPO, NRXN2, CREB3L1, PDE3A, SLC6A2, C5, PIN1, CACNB1, HPS6, PPARG, COL8A1, MASP2, S100G, TLR2, GRIA4, FOXA1, SHISA4, TSNAX, PCK1, S1PR3, CYCS, VWA5B2, PHLPP2, NOX1, HSPB8, DLG1, GNGT1, UCP1, NTRK3, LMO1, REL, LEP, ALDH2, COL2A1, KCNJ5, CCNE2, PIGN, ADAM10, CLK4, HAO1, DEDD, TYR, CA12, SLC1A6, FGFR1, SPG11, BTBD16, NT5C3A, ALDH3B2, OTOF, RUNX2, ESRRB, FOCAD, CD28, CXCL3, FNDC7, THRA, SORD, SH3BP1, MST1, ATF6, ATF4, TSHB, LIN7A, DNM1, SERPINA1

Column: 40360_2025_1072_MOESM3_ESM.xlsx-Sheet1-Supplementary_Table_3_PPI_topological_network_analysis; 40360_2025_1072_MOESM3_ESM.xlsx-Sheet1-Unnamed_10
Genes (172): THRB, ATAD2, PLEK2, SNCG, PTGS2, PTX3, FN1, PBK, CD24, GSTM5, SUSD3, TYMS, LEF1, HOXA10, CDC7, BOK, CCNB1, LOXL4, AMOTL2, DNMT3B, MRC1, NR4A1, CCNE2, ZNF367, BHLHE41, FABP4, CCNB2, SHCBP1, ECHDC1, LMNB2, SERPING1, COL1A1, ACSS2, SLC20A1, NTRK2, ALDH2, CHRDL1, FGF1, CAT, TFRC, PRLR, EGR1, DCTPP1, AKAP12, EPCAM, PPARG, EMP1, KIF11, PYGL, PCNA, MMP9, CXCR4, ALDOC, TRIB3, TMC5, AKR1C3, AKR1C1, MMP3, GJB2, CXCL12, SPP1, CDC20, MITF, ERBB3, CA12, CYB561, TMPRSS3, PDK4, MMP1, CRY2, TRIM11, MB, XBP1, RELN, TELO2, CDK1, JAM2, TSLP, CENPF, NDC80, TXNIP, RBP4, UHRF1, TIMP1, CCBE1, ERBB2, RUNX2, MKI67, MELK, LDHD, MAOA, PDGFRA, ATF3, FEN1, LYPD3, CCNA2, STMN1, TOP2A, CTSD, GNG11, THBD, BAIAP2L1, BIK, CDKN1C, LMOD1, PDE7B, ADM, SORD, GSTM2, STS, NR3C2, CALB2, ASPH, CYGB, EFNA4, PDIA4, GDF15, SQLE, MEOX1, NEK2, CACNA2D1, F10, ALDH1A1, RET, FOS, SLC2A1, ADIPOQ, RECQL4, MSRA, MBOAT7, KAT2B, KRT8, GINS1, DTL, LEP, GRK5, KIF4A, TLR4, ARID5B, CEBPA, LPIN1, NR3C1, LRRC15, COL10A1, ANGPTL4, CBX4, S100A14, ANXA1, HCAR3, G0S2, S100B, PTPRM, LHCGR, LAD1, MT1X, GBE1, PPP1R15A, TFF1, CFLAR, KRT15, PPARA, RGS2, RGS4, EFNA1, PLIN4, LLGL2, LRG1, TFPI, BIRC5, S100A4, TMEM125, CACNA1D
